Paper: PMC5774495
Gene lists read by software from the paper's tables and supplementary files (Rummagene). Names were converted to human gene symbols, whatever the organism studied; row order is not kept.

Column: etm-15-02-1394.nxml--A_Upregulated_DEGs
Caption: NC group (Fig. 1). The 10 most upregulated and downregulated DEGs are displayed in **Table I**  Top 10 most upregulated and downregulated DEGs in patients with ankylosing spondylitisGeneSIGLEC1VSIG4BATF2IFIT1IFIT3SERPING1RSAD2CASP5MCEMP1LOC441081B, Downregulated DEGsGPR162HAPLN3PTGDSFCGBPGZMMSH2D1BTIGD3LGALS9CKIR2DL3COL6A2
Genes (19): FCGBP SIGLEC1 HAPLN3 KIR2DL3 CASP5 RSAD2 GPR162 SH2D1B TIGD3 GZMM COL6A2 SERPING1 LGALS9C IFIT1 VSIG4 BATF2 MCEMP1 IFIT3 PTGDS
